Paper: PMC8374494
Gene lists read by software from the paper's tables and supplementary files (Rummagene). Names were converted to human gene symbols, whatever the organism studied; row order is not kept.

Column: Data_Sheet_2.xlsx-Table_S9A-Unnamed_2
Caption: RNA quantity in each sample. The primers for the targeted genes are listed in **Supplementary Table 1**  Click here for additional data file
Genes (17): AP2A1, ARFGAP1, CHMP2A, CHMP2B, CHMP6, CLTC, PDCD6IP, RAB5A, SNF8, STAMBP, TSG101, VPS25, VPS28, VPS36, VPS45, VPS4A, VTA1
